Paper: PMC6185938 (part 2 of 4)
Source: Rummagene, which extracts columns of genes from supplementary tables. Genes are given as human symbols even where the study used another organism, and not in the table's order.

Column: 41467_2018_6448_MOESM4_ESM.xlsx-retinal_organoids-Unnamed_4
Caption: fibroblasts, iPSCs, RPE and retinal organoids as biological triplicates from all subjects (Supplementary Data **2**)  Supplementary Data 2
Genes (964): AAK1 ABCA4 ABCC8 ABCG1 ABCG4 ABL2 ABRA ABRACL ACACA ACE ACOT1 ACSM2A ACTA1 ACTN2 ACTN3 ACTR3C ACVR2B ADAD2 ADAM19 ADAMTS12 ADAMTS7 ADCY1 ADCY4 ADCY5 ADCY9 ADCYAP1 ADGRG2 ADH1B ADORA2B ADRA1D ADRA2C AGA AGAP1 AGPAT3 AGT AHRR AIPL1 AIRE AKNA AKR1C1 AKR1C2 AKR1C4 ALDH1A3 ALG10B ALK AMBP AMER2 AMHR2 AMOTL1 AMPD1 ANKRD2 ANKRD29 ANKRD30B ANKRD33B ANO2 ANO3 ANXA1 ANXA8 ANXA8L1 APOBEC2 APOO AQP1 ARFGEF3 ARHGAP21 ARHGAP22 ARHGAP28 ARHGAP32 ARHGEF11 ARHGEF15 ARID3B ARL16 ARL4D ARL5C ARMC3 ARPC3 ARPP21 ARSL ATAD3C ATP1B2 ATP1B3 ATP1B4 ATP5F1E ATP6V1C2 AVEN B3GALT4 B3GAT2 B3GNT8 BACE1 BAIAP3 BCAS1 BCO2 BFSP2 BHLHE22 BLACAT1 BNC1 BPIFB1 BRINP2 BST2 BTF3 BTN3A2 C1QTNF7 C1orf105 C2CD2 CA12 CA7 CA9 CABCOCO1 CABIN1 CABP5 CABYR CACNA1F CACNB2 CACNG3 CALCB CALY CAMK1D CAMK2N1 CAPSL CARM1 CASZ1 CAT CATSPERE CAV3 CAVIN3 CBLB CBS CCBE1 CCDC134 CCDC172 CCDC177 CCDC180 CCDC198 CCDC60 CCDC69 CCK CCN2 CCNO CCNYL1 CCR9 CCT2 CCT3 CD164L2 CD22 CD36 CD44 CD52 CD53 CD79A CD83 CDH16 CDH23 CDH4 CDHR1 CDK15 CECR2 CELF1 CELSR3 CEMIP CEND1 CENPW CERK CERKL CETN2 CFAP144 CFAP251 CFAP45 CFAP53 CFAP74 CFAP90 CGNL1 CHD7 CHRNA2 CHRNB4 CHRNG CHST3 CHST6 CIB4 CIMAP1B CKMT2 CLCN4 CLCNKA CLDN1 CLDN18 CLDN19 CLEC18C CLEC1A CLMP CLN8 CLXN CMKLR1 CMTM7 CNGA3 CNNM4 COL21A1 COL6A6 COLEC11 COQ5 CORO2B COX14 COX16 COX6A1 COX6A2 CPA1 CPB1 CPLX4 CRACR2B CRB3 CRHR2 CRTC3 CRX CRYBA1 CRYGS CSRP3 CTRB1 CX3CL1 CYBB CYP2C8 CYSTM1 DAD1 DARS2 DCAF4 DCDC2B DDO DENND1C DES DGKD DHRS7 DHRS7B DHRS7C DKK3 DKKL1 DLG4 DLG5 DLGAP2 DMKN DMRTA2 DNAH9 DNAJC15 DNMT3L DOCK3 DOCK8 DRC1 DRC12 DSC3 DUSP19 DYDC2 EBF1 EEF2K EFCAB13 EFCC1 EFHB EFHD2 EGFLAM EIF2S3 EIF5AL1 ELF3 ELOVL2 EMCN EMX2 EN1 ENAH ENO3 ENPP3 ENTREP2 EPB41L2 EPB42 EPCAM EPOR EPS8L1 EPX ESRRB ETS1 ETV3L EVA1B F10 FABP3 FABP4 FAHD1 FAM149A FAM163A FAM168A FAM222A FAM50B FAM53A FAM78B FAM81B FANCA FASN FBP1 FCGR2A FCN3 FCRLA FCRLB FEV FFAR1 FGF9 FGFR3 FIS1 FKBP6 FLG FLG2 FLT1 FMO1 FNBP1 FOXK1 FREM3 FRMPD1 FRMPD2 FUT1 FYCO1 FZD1 FZD5 FZD8 G0S2 GABRB1 GALNT14 GALNT6 GALR2 GAP43 GAS2 GATA4 GATA6 GBX1 GGTA1 GHRH GJA4 GJA5 GJD2 GLIS1 GLYAT GNB1L GNG3 GNGT1 GNGT2 GOLGA6L4 GPC5 GPR156 GPR39 GPR61 GPR88 GPRC5C GPRIN2 GRB10 GRB14 GRIK2 GRK1 GRM6 GSDME GSE1 GSTM5 GSTT2 GTF2H2 GUCY2D GYPA GYPE H2AJ HAAO HABP2 HAGH HAPLN1 HAS1 HBD HCFC1 HCN1 HDDC2 HEATR6 HELZ2 HEPHL1 HGF HIKESHI HJV HLA-DMA HLA-DOB HLA-F HOATZ HOXA2 HOXA4 HOXB13 HOXB4 HOXB9 HOXC4 HOXD8 HP HRC HRNR HS3ST3B1 HSP90B1 HSPA12B HSPB3 HSPB7 HTATIP2 HTR1A HTT IDO1 IFT54 IFTAP IGDCC4 IGF2BP1 IGFBP6 IGFBP7 IL17B IL18R1 IMPG2 ING4 INMT INSL3 IQSEC1 IRAG1 IRF6 IRX1 IRX2 ISM2 ITLN1 ITLN2 JAML JARID2 JPH2 KASH5 KATNIP KAZALD1 KCNB1 KCNC4 KCNG2 KCNG4 KCNH4 KCNIP3 KCNJ4 KCNMB3 KCNMB4 KCNQ1 KCNV2 KCP KCTD7 KDM4B KDM5B KDM5C KDM6B KDR KIAA1614 KIF12 KIF21B KLHL18 KLHL40 KLK10 KLK2 KLK6 KLK8 KNDC1 KRT15 KRT18 KRT3 KRT8 KYAT3 L3MBTL1 LAMA2 LAMA3 LAPTM5 LARGE1 LBH LDB3 LDHB LDLRAD1 LDLRAD4 LEF1 LEFTY1 LEFTY2 LGMN LHX3 LIM2 LIMCH1 LIPC LMO4 LMX1A LOC102724594 LRIT1 LRRC10B LRRC17 LRRC61 LRRN4CL LRRTM1 LSM14A LY6E LYPD6B MAEL MAK MAL MAP4K4 MAPK4 MCF2L MCM3AP MCOLN3 MDC1 MDFI MFHAS1 MGAT3 MGP MID1IP1 MINK1 MMD2 MME MMP11 MMRN1 MMRN2 MOG MORN2 MPPED1 MPZL2 MPZL3 MRPL20 MRPL21 MRPL34 MRPL47 MRPS6 MSH4 MSX1 MSX2 MT1G MT1X MTCL2 MXRA5 MYBPC1 MYBPH MYH3 MYH6 MYH7 MYH8 MYL1 MYL11 MYL12B MYL3 MYL7 MYO10 MYO3B MYOG MYOZ1 MYOZ2 NAA38 NALCN NAT16 NAV2 NBDY NCMAP NCOA6 NCOR2 NDN NDUFA1 NDUFA12 NDUFB3 NEDD4L NEFM NEURL1 NEUROD1 NEUROD2 NFU1 NGEF NGF NHLRC4 NKX2-5 NNAT NOG NOTCH1 NPIPB3 NPIPB4 NPL NPNT NPPA NPS NPTX1 NR1H4 NRG1 NRN1 NTN1 NUAK2 NUP107 NUTM2E NXNL1 ODAD3 OLAH OLFML1 OPRD1 OR51E1 ORAI3 OTOGL OTP OTUD3 OTUD5 OVOL2 P2RX6 PAAF1 PACSIN1 PALMD PAQR8 PCARE PCBP3 PCDHA1 PCDHA10 PCDHA13 PCDHA6 PCDHA9 PCDHB12 PCDHB13 PCDHB16 PCDHB3 PCDHB8 PCDHGA1 PCDHGA11 PCDHGA2 PCDHGA4 PCDHGA5 PCDHGA6 PCDHGB2 PCDHGB3 PCSK6 PDE1B PDE4C PDGFA PDGFRA PDZD2 PDZK1 PDZK1IP1 PEX19 PGBDF PHOX2B PHYHIP PIK3C2B PILRA PILRB PITPNM3 PKHD1L1 PLA1A PLAT PLCH2 PLEKHA7 PLEKHB1 PLIN2 PLSCR2 PLVAP PLXDC1 PMEPA1 PNPLA4 POLG POLR1D POM121C POMP POTEE POTEF PPIE PPP1R16B PPP1R17 PPY PQBP1 PRAC1 PRCP PRDX4 PRELP PRICKLE2 PRKAG1 PRKCD PRKCH PRL PROCR PROM1 PRPH PRRG3 PRSS16 PSKH2 PSMA4 PSMB1 PSMB2 PTGDS PTPRE PTPRH PYGM RAG2 RAMP3 RAN RAPSN RARRES2 RASA3 RASA4 RASGRP2 RASGRP3 RASL11B RBP3 RBX1 RCAN1 RCAN3 RCVRN RD3 RDH12 REG3G RGMB RGN RGS9 RHOV RIPOR3 RNF157 ROBO2 RORC RPL36A RPL36AL RPP25 RPRM RPS6KA2 RRP1B RS1 RSKR RSPO3 RTN4IP1 RTN4RL1 RUBCNL SAG SALL3 SALL4 SAT1 SAXO2 SBK2 SBSN SCG3 SCG5 SCGB2B2 SCIN SCN4B SCNN1A SCTR SCUBE2 SDF2 SDSL SEC14L4 SEC14L5 SEC16A SELENOV SEMA3G SEMA5B SERF1A SERPINA10 SERPINB1 SEZ6 SFMBT1 SFN SGCA SH3GL2 SHBG SHE SHISA3 SHROOM1 SIPA1L3 SIRPA SIX1 SKAP1 SLC12A5 SLC16A4 SLC17A7 SLC17A8 SLC18A1 SLC1A6 SLC22A11 SLC22A23 SLC24A2 SLC30A10 SLC35G5 SLC39A4 SLC44A3 SLC45A3 SLC4A9 SLC5A10 SLC5A12 SLC6A1 SLC6A11 SLC6A13 SLC6A6 SLC6A7 SLC7A7 SLC8A1 SLIRP SLN SMAGP SMIM1 SMIM3 SMPDL3B SMPX SMR3B SMTNL2 SMYD1 SNAP29 SNCA SNCG SNED1 SNX15 SOCS1 SOCS7 SOHLH2 SOST SOSTDC1 SOWAHD SOX15 SPATA46 SPATS2L SPEN SPIDR SPINK6 SPINT1 SPINT2 SPMIP6 SPOCK2 SPRR2F SPTBN5 SRCAP SRL SRP14 SRSF9 SSC4D ST7 ST8SIA5 STAC3 STARD13 STARD9 STAT6 STEAP1B STING1 STON1-GTF2A1L STX3 STXBP1 SULT1A1 SUPT4H1 SV2B SVEP1 SYBU SYNGR2 SYNPO2L SZT2 TBC1D16 TBC1D9 TBCA TBX1 TBX18 TBX22 TBX4 TCEAL2 TCF21 TCF7L2 TDRD10 TEX14 TEX15 TFPI2 THADA THBD TIAM2 TLCD3B TLE3 TLL1 TM4SF1 TM4SF18 TM4SF4 TMBIM4 TMCC3 TMEM108 TMEM121B TMEM131 TMEM132B TMEM132D TMEM151A TMEM191B TMEM191C TMEM201 TMEM235 TMEM244 TMEM40 TMEM63A TMEM98 TMSB4X TNFSF10 TNNC1 TNNC2 TNNI1 TNNI2 TNNI3 TNNT1 TNNT2 TNNT3 TNR TNRC6C TOP3A TPCN2 TPD52L1 TPM1 TPM2 TPM3 TPSD1 TRAK1 TRAPPC4 TRDN TRIB2 TRIM24 TRIM25 TRIM38 TRIM54 TRIM66 TRIM72 TRIM9 TRPM1 TRPV2 TSPO2 TTC12 TTC39A TTC7B TTC9B TTN TUBA1A TUBA1C TULP1 TULP4 TWIST2 TYMP U2AF1 UBC UBE3D UBN1 UCHL1 UNC13A UNC13B UNC93B1 UNCX UVSSA VAV3 VDR VGLL2 VIPR2 VSIG10 VSNL1 VTN VWA7 VWDE VXN WASHC1 WDR38 WDTC1 WIPF1 WLS WNT2B WNT9B WWC1 XIRP2 XYLT1 YEATS4 YLPM1 ZBTB7C ZCCHC12 ZFP57 ZNF20 ZNF317 ZNF462 ZNF503 ZNF541 ZNF551 ZNF592 ZNF619 ZNF662 ZNF70 ZNF704 ZNF782 ZNF79 ZNF880 ZP3

Column: 41467_2018_6448_MOESM6_ESM.xlsx-fibroblasts-Unnamed_1
Caption: retained introns, alternative 5′ and 3′ splice sites, and mutually exclusive exons; Supplementary Data **4**  Supplementary Data 4
Genes (1275): ABCA2 ABCB6 ABCB7 ABCB8 ABCB9 ABCC3 ABHD18 ABI1 ACACB ACADVL ACCS ACE ACO1 ACOX1 ACOX2 ACP6 ACSF3 ACTN1 ACVR1 ACYP1 ADAM15 ADAM23 ADAM33 ADAMTS10 ADAMTS13 ADAMTSL1 ADAMTSL5 ADGRE5 ADGRG1 ADHFE1 AFG2B AFMID AFTPH AGAP1 AHI1 AIRIM AKAP10 AKAP13 AKAP8L AKR1A1 ALDH16A1 ALDH7A1 ALDOC ALMS1 ALPK1 ALS2CL AMBRA1 AMDHD2 AMMECR1 AMN1 AMPD3 AMT ANAPC15 ANAPC5 ANGPT1 ANK2 ANKDD1A ANKHD1 ANKMY1 ANKRD10 ANKRD11 ANKRD13A ANKRD16 ANKRD24 ANKRD28 ANKRD37 ANKRD46 ANKRD49 ANKRD54 ANP32E ANXA2 AP1G1 AP1G2 AP2M1 AP3S2 AP4M1 APBB2 APBB3 APC APEH ARAP1 ARF1 ARHGAP12 ARHGAP22 ARHGAP23 ARHGAP26 ARHGAP27 ARHGEF10L ARHGEF11 ARHGEF12 ARID1B ARL16 ARL4A ARL6IP4 ARMC10 ARMCX2 ARMCX4 ARMH1 ARRDC2 ARSA ASPSCR1 ATAD2B ATAT1 ATG12 ATG13 ATG16L1 ATG16L2 ATG4A ATG4B ATG4D ATG9A ATL1 ATP10A ATP11A ATP11C ATP5MC1 ATP6V0B ATP7B ATP9B ATRX AURKA AVIL AXIN1 AZIN2 B3GALNT1 B4GALT4 BABAM2 BAIAP2 BANF1 BAP1 BAX BBC3 BBOF1 BCAS3 BCL2L12 BCL3 BCLAF1 BCS1L BHLHE40 BIRC6 BLOC1S6 BLTP1 BLTP3B BLVRA BMAL1 BNIP2 BORA BPNT1 BPTF BRCA1 BRD2 BRD8 BSCL2 BSDC1 BTN3A3 C14orf93 C19orf44 C19orf47 C1QTNF6 C1orf167 C1orf54 C2 C21orf58 C4orf36 C9orf72 C9orf85 CA12 CABIN1 CACNA1A CACNB3 CAD CAMK2D CAMK2G CANT1 CARD19 CARD8 CARF CASP3 CASP6 CAST CBR4 CBY1 CC2D1A CCDC136 CCDC157 CCDC186 CCDC191 CCDC51 CCDC57 CCDC61 CCDC66 CCDC74A CCDC74B CCDC78 CCDC88A CCNK CCNL2 CCNT1 CDAN1 CDC14B CDC42BPA CDC42SE1 CDK10 CDK20 CDK5RAP1 CDK5RAP2 CDKAL1 CDKN1C CDKN2AIP CELF1 CELF6 CENATAC CENPL CENPO CENPX CEP131 CEP192 CEP20 CEP250 CEP41 CEP57L1 CEP70 CFAP20DC CFAP410 CFAP68 CFAP69 CFAP70 CFL2 CGREF1 CHD8 CHD9 CHERP CHFR CHKA CHN1 CHTF8 CHTOP CKB CLCN2 CLDN12 CLEC2D CLHC1 CLMB CLTCL1 CMC2 CMYA5 CNBP CNN2 CNNM3 CNOT2 CNOT3 CNOT4 CNST COG2 COL12A1 COL13A1 COL27A1 CORO6 CPLANE1 CPNE1 CPNE7 CPSF4 CPZ CRBN CRISPLD2 CRYAB CRYZ CRYZL1 CSNK1G1 CSNK1G3 CSPP1 CTBP2 CTC1 CTDSP1 CTSB CTSL CUL5 CWF19L1 CXXC5 CYB561D1 CYB5R5 CYP20A1 CYTH1 D2HGDH DAG1 DAZAP1 DCAF6 DCAF8 DCLK2 DCLRE1B DCLRE1C DCN DCTD DCTN2 DCUN1D4 DDHD2 DDIT3 DDX17 DDX19B DDX39A DDX39B DDX46 DDX51 DDX55 DDX60L DECR2 DEF8 DENND1A DENND3 DENND4A DET1 DFFB DGAT1 DGKA DGKZ DGLUCY DHRS4 DHX33 DIS3L DISC1 DLG1 DMKN DMTF1 DMWD DNAAF11 DNAI4 DNAJC10 DNASE1 DNHD1 DNPEP DOCK10 DOCK6 DOCK9 DOK1 DONSON DPF1 DPH2 DPH7 DPM1 DPP3 DPP8 DRC4 DRC8 DROSHA DSN1 DUS2 DUS3L DUSP18 DUSP22 DVL3 EBF1 ECHDC1 ECSIT ECT2 EHBP1 EHMT1 EIF2B5 ELF2 ELMO2 ELMOD3 ELOC ELP6 EME2 EML2 EML3 ENOX2 ENPP2 ENTPD5 ENTPD6 EOGT EP400 EPB41 EPB41L1 EPB41L2 EPB41L5 EPG5 EPN2 EPS15L1 ERBB2 ERCC8 ESCO1 ETFA EVA1A EXD3 EXO5 EXOC7 EXOG EZH2 FAIM FAM131A FAM133B FAM13A FAM13C FAM149A FAM161A FAM193B FAM222B FAM228B FAM234A FAM76A FANK1 FASTKD1 FAT1 FBLIM1 FBRSL1 FBXL13 FBXL2 FBXL6 FBXW10B FBXW11 FCF1 FECH FES FGD4 FKBP1B FLACC1 FLNB FLVCR2 FN1 FNBP1L FOLR3 FOS FOXN3 FOXP2 FRMD8 FRS2 FUT8 FYN G3BP2 GABARAPL1 GABPB1 GALNT11 GALT GARIN5A GATD1 GBA1 GBA2 GBGT1 GBP3 GEMIN7 GEMIN8 GIGYF1 GIGYF2 GK GLI4 GLIPR1L2 GLIS3 GLMP GMFB GMPPA GOLGA2 GOLGA7 GOLGB1 GPALPP1 GPATCH8 GPBP1L1 GPC2 GRB10 GRK2 GRK4 GSDMB GSKIP GSN GSTM1 GTF2H2C GTF3A GTF3C1 GTPBP8 GUK1 GUSB GYG2 H3-3B HDAC10 HDAC11 HDAC7 HDLBP HELZ2 HEXD HEXIM2 HFE HIBCH HLA-C HLA-DMA HLA-F HLCS HMGB1 HMGCS1 HMGN1 HNRNPDL HNRNPH3 HNRNPM HPS1 HPS4 HPSE HSD11B1L HSD3B7 HTRA2 IAH1 IDNK IFFO1 IFI27 IFI27L1 IFI44 IFI44L IFI6 IFT122 IFT22 IFTAP IL12A IL17RA IL17RC IL17RE ILKAP IMMP1L IMP4 IMPA2 ING3 ING4 INO80E INPP1 INTS10 INTS3 INTS6L INTS8 INTS9 INVS IP6K2 IQCE IQCK IRAG1 IRF3 IRF7 ISYNA1 ITGB1 ITPRID2 ITSN1 ITSN2 IVD IZUMO4 JKAMP JMJD7-PLA2G4B JMJD8 KANK2 KANSL1 KANSL3 KAT6B KATNB1 KBTBD3 KCNG1 KCNK2 KCTD17 KIAA0408 KIAA1217 KIF21A KIF22 KIF6 KIF9 KIFC3 KLC1 KLC2 KLHL42 KLHL7 KMT5A KRI1 KRIT1 KYAT1 L3MBTL3 LARS2 LCMT1 LGALS9 LIN37 LIN54 LIPT1 LOXL3 LPIN1 LRCH3 LRP1 LRRC20 LRRC23 LRRC37B LSS LTBP4 LUC7L3 LYRM1 LYRM9 MACF1 MAGIX MAMDC4 MAN2C1 MANEAL MAP2K3 MAP3K6 MAP4K2 MAPK8 MAPK8IP3 MAPT MARCHF8 MARK2 MAST4 MATR3 MBD1 MBNL1 MCCC1 MCCC2 MCM9 MCRIP2 ME3 MECR MED20 MED24 MEGF6 MEIS2 MEIS3 METTL23 METTL26 MFF MFN2 MFSD12 MGAT4B MGAT5 MIA2 MIB2 MICAL1 MICAL3 MICALL2 MID1 MIPOL1 MISO1 MKNK2 MLH1 MLKL MLST8 MMAB MOK MORC2 MORF4L2 MPZL1 MROH8 MRPL22 MRPL33 MRPL48 MRPL55 MRPS22 MSTO1 MTA1 MTERF4 MTHFSD MTIF2 MTMR14 MTO1 MTSS1 MUC1 MUTYH MVK MYCBP2 MYL6 MYL9 MYO9A N4BP2L2 NAA25 NAA40 NAA60 NAAA NABP2 NADK NAPB NAT9 NAV1 NAV2 NAV3 NBPF11 NBPF15 NBPF9 NCAPG2 NCKIPSD NCOA5 NCOA7 NDE1 NDOR1 NDUFAF5 NDUFAF6 NDUFB2 NDUFS5 NDUFV3 NEMF NEURL4 NF2 NFAT5 NFATC1 NFE2L1 NFIB NGLY1 NHEJ1 NIPA2 NKAPD1 NLRP1 NLRX1 NME3 NME6 NMRK1 NOD1 NOL8 NPHP1 NPHP3 NPRL2 NQO2 NRIP1 NRM NSD2 NSL1 NSMCE2 NSMF NTHL1 NTPCR NUBP2 NUCB2 NUDT16L1 NUDT17 NUDT22 NUP62 NXF1 OARD1 OCIAD1 ODAD4 OFD1 OGFOD2 OGG1 OPA1 OPTN OS9 OSBPL3 OSBPL9 OSGEP OVGP1 P2RX6 P2RX7 P4HA2 PABIR2 PACRGL PAMR1 PARP2 PARP6 PATZ1 PAXIP1 PBRM1 PCBP2 PCBP4 PCDHA13 PCDHGC3 PDE4DIP PDK1 PDP1 PEDS1 PEX1 PFDN5 PFN2 PFN4 PGAP2 PGAP3 PGS1 PHACTR4 PHC2 PHF20L1 PHF3 PHF6 PHKG2 PI4KB PIAS2 PIGQ PIP5K1C PIP5KL1 PISD PITPNM1 PKD1 PKM PKN2 PLAGL1 PLCB4 PLD3 PLEC PLEKHA1 PLEKHA8 PLS3 PMF1 PNPLA6 PNPLA8 POC5 PODNL1 POGZ POLD1 POLL POLM POLR1C POLR3C POPDC3 POSTN POU6F1 PPA2 PPFIBP1 PPIA PPIP5K1 PPOX PPP1R21 PPP1R35 PPP2R5C PPP6R3 PRC1 PREB PREPL PRKX PRMT3 PRMT7 PRORP PROSER3 PRPF38B PRPF39 PRPF40B PRR3 PRR5 PRUNE2 PSD4 PSMC3IP PSMC5 PSME3IP1 PSMG4 PSPH PSTK PTBP2 PTCD2 PTER PTPN13 PTPRN PUM1 PUS7 QARS1 R3HDM1 RAB27A RABEP2 RABL6 RAC2 RACGAP1 RACK1 RAD17 RAD52 RAD54L2 RAP1GDS1 RAPGEF1 RASAL2 RASSF4 RASSF7 RASSF8 RBBP6 RBIS RBM10 RBM23 RBM39 RBM45 RBM5 RBPJ RC3H1 RDH13 RDH5 RECQL5 RELL2 RENBP REPS1 REV3L RFFL RFX8 RFXANK RGMB RGS11 RGS12 RGS19 RGS5 RHBDD1 RHBDF2 RHCE RHOT1 RHOT2 RIC8B RIN2 RLIG1 RMC1 RMND5B RMP64 RNF111 RNF126 RNF181 RNF19A RNF19B RNF2 RNF220 RNH1 RNMT RO60 ROBO3 ROGDI RPAIN RPL13A RPL37A RPN1 RPRD1A RPS24 RRAGB RRBP1 RSPH9 RUBCN RUFY1 RUFY2 RUNX1T1 RUSC1 SAMD9L SAP130 SAT2 SAXO4 SCAMP5 SCG5 SCMH1 SCML1 SCML2 SCRIB SCUBE2 SDCCAG8 SDF2 SDF4 SEC13 SEC24B SEC31A SEC31B SECISBP2 SELENBP1 SEMA4F SENP5 SEPTIN2 SEPTIN3 SEPTIN4 SEPTIN7 SERF2 SERGEF SETD4 SETMAR SFI1 SFMBT1 SFSWAP SFXN4 SGCE SH3BP2 SH3YL1 SHF SHPRH SIK3 SIRT7 SIX5 SKA2 SLAIN2 SLC12A4 SLC15A4 SLC16A4 SLC22A5 SLC25A16 SLC25A23 SLC25A26 SLC25A29 SLC25A36 SLC25A45 SLC26A6 SLC29A4 SLC2A11 SLC2A6 SLC30A6 SLC35D4 SLC38A1 SLC38A6 SLC38A7 SLC38A9 SLC39A4 SLC3A2 SLC43A2 SLC43A3 SLC4A7 SLC67A2 SLC6A9 SLC7A6 SLC8B1 SLC9A5 SLFN11 SLMAP SLTM SLX9 SMARCC2 SMOX SNCG SNRNP48 SNRPB SP2 SPAG5 SPAG9 SPAST SPATA18 SPATA7 SPATS2 SPATS2L SPCS2 SPEF2 SPEG SPHK2 SPIDR SPIN1 SPOCD1 SPON2 SPOP SPRED3 SPRING1 SRGAP2C SRPK2 SRRT SRSF11 SRSF3 SRSF5 SS18 SSH1 SSX2IP ST3GAL4 ST6GALNAC4 ST7L STAP2 STARD3 STARD3NL STARD5 STAU1 STEAP1B STEAP2 STEAP3 STING1 STK16 STK32B STUB1 STX2 STXBP6 SUCO SUGCT SUGP1 SUPT7L SUV39H2 SYNJ2BP-COX16 SYNRG SYTL2 SZT2 TAF6 TAFAZZIN TAMM41 TANGO2 TAPT1 TATDN1 TBC1D31 TBC1D5 TBCK TCF20 TCF4 TCF7L2 TEAD2 TEFM TEX264 TFPI THAP5 THAP7 THAP8 THBS3 TIA1 TIGD7 TIMM17B TIMM23B TIMM8B TIRAP TJP1 TJP2 TLCD3A TMBIM1 TMBIM6 TMCC1 TMCO4 TMEM116 TMEM119 TMEM126B TMEM131L TMEM134 TMEM143 TMEM161A TMEM161B TMEM18 TMEM185A TMEM218 TMEM234 TMEM267 TMEM44 TMEM53 TMEM62 TMEM80 TMEM91 TMUB2 TNFSF13 TNRC18 TOM1L1 TOP6BL TOR2A TP53BP2 TP53I13 TPGS2 TPM1 TPT1 TRAPPC10 TRDMT1 TRIM16 TRIM3 TRIM39 TRIM5 TRIM7 TRIP12 TRIP6 TRIQK TRMO TRMT1 TRMT13 TRMT6 TRMU TRNAU1AP TRO TRPC4AP TRPM4 TRPT1 TSEN2 TSLIG1 TSLIG3C TSNAXIP1 TSPAN4 TSPAN9 TSTD2 TTC23 TTC28 TTC31 TTC38 TTC8 TTI1 TTLL1 TTLL3 TTLL5 TTLL7 TTPAL TUBE1 TUT7 TXNRD1 U2AF1L4 UBAP2L UBE2D3 UBE2F UBE2I UBE3A UBXN11 UBXN2B UCKL1 ULK3 USP15 USP36 USP39 USP54 USP8 VAMP1 VCF1 VDAC3 VEPH1 VEZT VLDLR VPS13B VTI1A VWCE WASF1 WASHC2A WBP1 WDFY3 WDR20 WDR24 WDR26 WDR27 WDR35 WDR45 WDR81 WDR90 WWP2 XAF1 XIAP XRCC4 XRN1 YAF2 YAP1 YPEL5 ZBTB14 ZBTB21 ZBTB33 ZBTB35 ZBTB38 ZC3H11A ZC3HC1 ZCRB1 ZDHHC16 ZDHHC17 ZFAND2B ZFP64 ZFP90 ZFX ZFYVE19 ZMYM3 ZMYND8 ZNF107 ZNF134 ZNF160 ZNF19 ZNF195 ZNF211 ZNF226 ZNF227 ZNF239 ZNF248 ZNF276 ZNF283 ZNF3 ZNF302 ZNF317 ZNF33B ZNF345 ZNF382 ZNF383 ZNF385A ZNF410 ZNF415 ZNF419 ZNF438 ZNF484 ZNF490 ZNF507 ZNF512 ZNF518B ZNF529 ZNF532 ZNF559-ZNF177 ZNF567 ZNF570 ZNF575 ZNF589 ZNF598 ZNF605 ZNF611 ZNF616 ZNF618 ZNF619 ZNF621 ZNF639 ZNF653 ZNF662 ZNF664 ZNF667 ZNF692 ZNF714 ZNF740 ZNF821 ZNF83 ZNF839 ZNF875 ZNF880 ZRANB2 ZSCAN26 ZSCAN32 ZSCAN9 ZUP1 ZWINT

Column: 41467_2018_6448_MOESM6_ESM.xlsx-fibroblasts-Unnamed_2
Caption: retained introns, alternative 5′ and 3′ splice sites, and mutually exclusive exons; Supplementary Data **4**  Supplementary Data 4
Genes (1270): ABCA2 ABCB6 ABCB7 ABCB8 ABCB9 ABCC3 ABHD18 ABI1 ACACB ACADVL ACCS ACE ACO1 ACOX1 ACOX2 ACP6 ACSF3 ACTN1 ACVR1 ACYP1 ADAM15 ADAM23 ADAM33 ADAMTS10 ADAMTS13 ADAMTSL1 ADAMTSL5 ADGRE5 ADGRG1 ADHFE1 AFG2B AFMID AFTPH AGAP1 AHI1 AIRIM AKAP10 AKAP13 AKAP8L AKR1A1 ALDH16A1 ALDH7A1 ALDOC ALMS1 ALPK1 ALS2CL AMBRA1 AMDHD2 AMMECR1 AMN1 AMPD3 AMT ANAPC15 ANAPC5 ANGPT1 ANK2 ANKDD1A ANKHD1 ANKMY1 ANKRD10 ANKRD11 ANKRD13A ANKRD16 ANKRD24 ANKRD28 ANKRD37 ANKRD46 ANKRD49 ANKRD54 ANP32E ANXA2 AP1G1 AP1G2 AP2M1 AP3S2 AP4M1 APBB2 APBB3 APC APEH ARAP1 ARF1 ARHGAP12 ARHGAP22 ARHGAP23 ARHGAP26 ARHGAP27 ARHGEF10L ARHGEF11 ARHGEF12 ARID1B ARL16 ARL4A ARL6IP4 ARMC10 ARMCX2 ARMCX4 ARMH1 ARRDC2 ARSA ASPSCR1 ATAD2B ATAT1 ATG12 ATG13 ATG16L1 ATG16L2 ATG4A ATG4B ATG4D ATG9A ATL1 ATP10A ATP11A ATP11C ATP5MC1 ATP6V0B ATP7B ATP9B ATRX AURKA AVIL AXIN1 AZIN2 B3GALNT1 B4GALT4 BABAM2 BAIAP2 BANF1 BAP1 BAX BBC3 BBOF1 BCAS3 BCL2L12 BCL3 BCLAF1 BCS1L BHLHE40 BIRC6 BLOC1S6 BLTP1 BLTP3B BLVRA BMAL1 BNIP2 BORA BPNT1 BPTF BRCA1 BRD2 BRD8 BSCL2 BSDC1 BTN3A3 C14orf93 C19orf44 C19orf47 C1QTNF6 C1orf167 C1orf54 C2 C21orf58 C4orf36 C9orf72 C9orf85 CA12 CABIN1 CACNA1A CACNB3 CAD CAMK2D CAMK2G CANT1 CARD19 CARD8 CARF CASP3 CASP6 CAST CBR4 CBY1 CC2D1A CCDC136 CCDC157 CCDC186 CCDC191 CCDC51 CCDC57 CCDC61 CCDC66 CCDC74A CCDC74B CCDC78 CCDC88A CCNK CCNL2 CCNT1 CDAN1 CDC14B CDC42BPA CDC42SE1 CDK10 CDK20 CDK5RAP1 CDK5RAP2 CDKAL1 CDKN1C CDKN2AIP CELF1 CELF6 CENATAC CENPL CENPO CENPX CEP131 CEP192 CEP20 CEP250 CEP41 CEP57L1 CEP70 CFAP20DC CFAP410 CFAP68 CFAP69 CFAP70 CFL2 CGREF1 CHD8 CHD9 CHERP CHFR CHKA CHN1 CHTF8 CHTOP CKB CLCN2 CLDN12 CLEC2D CLHC1 CLMB CLTCL1 CMC2 CMYA5 CNBP CNN2 CNNM3 CNOT2 CNOT3 CNOT4 CNST COG2 COL12A1 COL13A1 COL27A1 CORO6 CPLANE1 CPNE1 CPNE7 CPSF4 CPZ CRBN CRISPLD2 CRYAB CRYZ CRYZL1 CSNK1G1 CSNK1G3 CSPP1 CTBP2 CTC1 CTDSP1 CTSB CTSL CUL5 CWF19L1 CXXC5 CYB561D1 CYB5R5 CYP20A1 CYTH1 D2HGDH DAG1 DAZAP1 DCAF6 DCAF8 DCLK2 DCLRE1B DCLRE1C DCN DCTD DCTN2 DCUN1D4 DDHD2 DDIT3 DDX17 DDX19B DDX39A DDX39B DDX46 DDX51 DDX55 DDX60L DECR2 DEF8 DENND1A DENND3 DENND4A DET1 DFFB DGAT1 DGKA DGKZ DGLUCY DHRS4 DHX33 DIS3L DISC1 DLG1 DMKN DMTF1 DMWD DNAAF11 DNAI4 DNAJC10 DNASE1 DNHD1 DNPEP DOCK10 DOCK6 DOCK9 DOK1 DONSON DPF1 DPH2 DPH7 DPM1 DPP3 DPP8 DRC4 DRC8 DROSHA DSN1 DUS2 DUS3L DUSP18 DUSP22 DVL3 EBF1 ECHDC1 ECSIT ECT2 EHBP1 EHMT1 EIF2B5 ELF2 ELMO2 ELMOD3 ELOC ELP6 EME2 EML2 EML3 ENOX2 ENPP2 ENTPD5 ENTPD6 EOGT EP400 EPB41 EPB41L1 EPB41L2 EPB41L5 EPG5 EPN2 EPS15L1 ERBB2 ERCC8 ESCO1 ETFA EVA1A EXD3 EXO5 EXOC7 EXOG EZH2 FAIM FAM131A FAM133B FAM13A FAM13C FAM149A FAM161A FAM193B FAM222B FAM228B FAM234A FAM76A FANK1 FASTKD1 FAT1 FBLIM1 FBRSL1 FBXL13 FBXL2 FBXL6 FBXW10B FBXW11 FCF1 FECH FES FGD4 FKBP1B FLACC1 FLNB FLVCR2 FN1 FNBP1L FOLR3 FOS FOXN3 FOXP2 FRMD8 FRS2 FUT8 FYN G3BP2 GABARAPL1 GABPB1 GALNT11 GALT GARIN5A GATD1 GBA1 GBA2 GBGT1 GBP3 GEMIN7 GEMIN8 GIGYF1 GIGYF2 GK GLI4 GLIPR1L2 GLIS3 GLMP GMFB GMPPA GOLGA2 GOLGA7 GOLGB1 GPALPP1 GPATCH8 GPBP1L1 GPC2 GRB10 GRK2 GRK4 GSDMB GSKIP GSN GSTM1 GTF2H2C GTF3A GTF3C1 GTPBP8 GUK1 GUSB GYG2 H3-3B HDAC10 HDAC11 HDAC7 HDLBP HELZ2 HEXD HEXIM2 HFE HIBCH HLA-C HLA-DMA HLA-F HLCS HMGB1 HMGCS1 HMGN1 HNRNPDL HNRNPH3 HNRNPM HPS1 HPS4 HPSE HSD11B1L HSD3B7 HTRA2 IAH1 IDNK IFFO1 IFI27 IFI27L1 IFI44 IFI44L IFI6 IFT122 IFT22 IFTAP IL12A IL17RA IL17RC IL17RE ILKAP IMMP1L IMP4 IMPA2 ING3 ING4 INO80E INPP1 INTS10 INTS3 INTS6L INTS8 INTS9 INVS IP6K2 IQCE IQCK IRAG1 IRF3 IRF7 ISYNA1 ITGB1 ITPRID2 ITSN1 ITSN2 IVD IZUMO4 JKAMP JMJD7-PLA2G4B JMJD8 KANK2 KANSL1 KANSL3 KAT6B KATNB1 KBTBD3 KCNG1 KCNK2 KCTD17 KIAA0408 KIAA1217 KIF21A KIF22 KIF6 KIF9 KIFC3 KLC1 KLC2 KLHL42 KLHL7 KMT5A KRI1 KRIT1 KYAT1 L3MBTL3 LARS2 LCMT1 LGALS9 LIN37 LIN54 LIPT1 LOXL3 LPIN1 LRCH3 LRP1 LRRC20 LRRC23 LRRC37B LSS LTBP4 LUC7L3 LYRM1 LYRM9 MACF1 MAGIX MAMDC4 MAN2C1 MANEAL MAP2K3 MAP3K6 MAP4K2 MAPK8 MAPK8IP3 MAPT MARK2 MAST4 MATR3 MBD1 MBNL1 MCCC1 MCCC2 MCM9 MCRIP2 ME3 MECR MED20 MED24 MEGF6 MEIS2 MEIS3 METTL23 METTL26 MFF MFN2 MFSD12 MGAT4B MGAT5 MIA2 MIB2 MICAL1 MICAL3 MICALL2 MID1 MIPOL1 MISO1 MKNK2 MLH1 MLKL MLST8 MMAB MOK MORC2 MORF4L2 MPZL1 MROH8 MRPL22 MRPL33 MRPL48 MRPL55 MRPS22 MSTO1 MTA1 MTERF4 MTHFSD MTIF2 MTMR14 MTO1 MTSS1 MUC1 MUTYH MVK MYCBP2 MYL6 MYL9 MYO9A N4BP2L2 NAA25 NAA40 NAA60 NAAA NABP2 NADK NAPB NAT9 NAV1 NAV2 NAV3 NBPF11 NBPF15 NBPF9 NCAPG2 NCKIPSD NCOA5 NCOA7 NDE1 NDOR1 NDUFAF5 NDUFAF6 NDUFB2 NDUFS5 NDUFV3 NEMF NEURL4 NF2 NFAT5 NFATC1 NFE2L1 NFIB NGLY1 NHEJ1 NIPA2 NKAPD1 NLRP1 NLRX1 NME3 NME6 NMRK1 NOD1 NOL8 NOMO2 NPEPL1 NPHP1 NPHP3 NPRL2 NQO2 NRIP1 NRM NSD2 NSL1 NSMCE2 NSMF NTHL1 NTPCR NUBP2 NUCB2 NUDT16L1 NUDT17 NUDT22 NUP62 NXF1 OARD1 OCIAD1 ODAD4 OFD1 OGFOD2 OGG1 OPA1 OPTN OS9 OSBPL3 OSBPL9 OSGEP OVGP1 P2RX6 P2RX7 P4HA2 PABIR2 PACRGL PAMR1 PARP2 PARP6 PATZ1 PAXIP1 PBRM1 PCBP2 PCBP4 PCDHA13 PCDHGC3 PDE4DIP PDK1 PDP1 PEDS1 PEX1 PFDN5 PFN2 PFN4 PGAP2 PGAP3 PGS1 PHACTR4 PHC2 PHF20L1 PHF3 PHF6 PHKG2 PI4KB PIAS2 PIGQ PIP5K1C PIP5KL1 PISD PITPNM1 PKD1 PKM PKN2 PLAGL1 PLCB4 PLD3 PLEC PLEKHA1 PLEKHA8 PLS3 PMF1 PNPLA6 PNPLA8 POC5 PODNL1 POGZ POLD1 POLL POLM POLR1C POLR3C POPDC3 POSTN POU6F1 PPA2 PPFIBP1 PPIA PPIP5K1 PPOX PPP1R21 PPP1R35 PPP2R5C PPP6R3 PRC1 PREB PREPL PRICKLE4 PRKX PRMT3 PRMT7 PRORP PROSER3 PRPF38B PRPF39 PRPF40B PRR3 PRR5 PRUNE2 PSD4 PSMC3IP PSMC5 PSME3IP1 PSMG4 PSPH PSTK PTBP2 PTCD2 PTER PTPN13 PTPRN PUM1 PUS7 R3HDM1 RAB27A RABEP2 RABL6 RAC2 RACGAP1 RACK1 RAD17 RAD52 RAD54L2 RAP1GDS1 RAPGEF1 RASAL2 RASSF4 RASSF7 RASSF8 RBBP6 RBIS RBM10 RBM23 RBM39 RBM45 RBM5 RBPJ RC3H1 RDH13 RDH5 RECQL5 RELL2 RENBP REPS1 REV3L RFFL RFX8 RFXANK RGMB RGS11 RGS12 RGS19 RGS5 RHBDD1 RHBDF2 RHCE RHOT1 RHOT2 RIC8B RIN2 RLIG1 RMC1 RMND5B RMP64 RNF111 RNF126 RNF181 RNF19A RNF19B RNF2 RNF220 RNH1 RNMT RO60 ROBO3 ROGDI RPAIN RPL13A RPL37A RPN1 RPRD1A RPS24 RRAGB RRBP1 RSPH9 RUBCN RUFY1 RUFY2 RUNX1T1 RUSC1 SAMD9L SAP130 SAT2 SAXO4 SCAMP5 SCG5 SCMH1 SCML1 SCML2 SCRIB SCUBE2 SDCCAG8 SDF2 SDF4 SEC13 SEC24B SEC31A SEC31B SECISBP2 SELENBP1 SEMA4F SENP5 SERF2 SERGEF SETD4 SETMAR SFI1 SFMBT1 SFSWAP SFXN4 SGCE SH3BP2 SH3YL1 SHF SHPRH SIK3 SIRT7 SIX5 SKA2 SLAIN2 SLC12A4 SLC15A4 SLC16A4 SLC22A5 SLC25A16 SLC25A23 SLC25A26 SLC25A29 SLC25A36 SLC25A45 SLC26A6 SLC29A4 SLC2A11 SLC2A6 SLC30A6 SLC35D4 SLC38A1 SLC38A6 SLC38A7 SLC38A9 SLC39A4 SLC3A2 SLC43A2 SLC43A3 SLC4A7 SLC67A2 SLC6A9 SLC7A6 SLC8B1 SLC9A5 SLFN11 SLMAP SLTM SLX9 SMARCC2 SMOX SNCG SNRNP48 SNRPB SP2 SPAG5 SPAG9 SPAST SPATA18 SPATA7 SPATS2 SPATS2L SPCS2 SPEF2 SPEG SPHK2 SPIDR SPIN1 SPOCD1 SPON2 SPOP SPRED3 SPRING1 SRGAP2C SRPK2 SRRT SRSF11 SRSF3 SRSF5 SS18 SSH1 SSX2IP ST3GAL4 ST6GALNAC4 ST7L STAP2 STARD3 STARD3NL STARD5 STAU1 STEAP1B STEAP2 STEAP3 STING1 STK16 STK32B STUB1 STX2 STXBP6 SUCO SUGCT SUGP1 SUPT7L SUV39H2 SYNJ2BP-COX16 SYNRG SYTL2 SZT2 TAF6 TAMM41 TANGO2 TAPT1 TATDN1 TBC1D31 TBC1D5 TBCK TCF20 TCF4 TCF7L2 TEAD2 TEFM TEX264 TFPI THAP5 THAP7 THAP8 THBS3 TIA1 TIGD7 TIMM17B TIMM23B TIMM8B TIRAP TJP1 TJP2 TLCD3A TMBIM1 TMBIM6 TMCC1 TMCO4 TMEM116 TMEM119 TMEM126B TMEM131L TMEM134 TMEM143 TMEM161A TMEM161B TMEM18 TMEM185A TMEM218 TMEM234 TMEM267 TMEM44 TMEM53 TMEM62 TMEM80 TMEM91 TMUB2 TNFSF13 TNRC18 TOM1L1 TOP6BL TOR2A TP53BP2 TP53I13 TPGS2 TPM1 TPT1 TRAPPC10 TRDMT1 TRIM16 TRIM3 TRIM39 TRIM5 TRIM7 TRIP12 TRIP6 TRIQK TRMO TRMT1 TRMT13 TRMT6 TRMU TRNAU1AP TRO TRPC4AP TRPM4 TRPT1 TSEN2 TSLIG1 TSLIG3C TSNAXIP1 TSPAN4 TSPAN9 TSTD2 TTC23 TTC28 TTC31 TTC38 TTC8 TTI1 TTLL1 TTLL3 TTLL5 TTLL7 TTPAL TUBE1 TUT7 TXNRD1 U2AF1L4 UBAP2L UBE2D3 UBE2F UBE2I UBE3A UBXN11 UBXN2B UCKL1 ULK3 USP15 USP36 USP39 USP54 USP8 VAMP1 VCF1 VDAC3 VEPH1 VEZT VLDLR VPS13B VTI1A VWCE WASF1 WBP1 WDFY3 WDR20 WDR24 WDR26 WDR27 WDR35 WDR45 WDR81 WDR90 WWP2 XAF1 XIAP XRCC4 XRN1 YAF2 YAP1 YPEL5 ZBTB14 ZBTB21 ZBTB33 ZBTB35 ZBTB38 ZC3H11A ZC3HC1 ZCRB1 ZDHHC16 ZDHHC17 ZFAND2B ZFP64 ZFP90 ZFX ZFYVE19 ZMYM3 ZMYND8 ZNF107 ZNF134 ZNF160 ZNF19 ZNF195 ZNF211 ZNF226 ZNF227 ZNF239 ZNF248 ZNF276 ZNF283 ZNF3 ZNF302 ZNF317 ZNF33B ZNF345 ZNF382 ZNF383 ZNF385A ZNF410 ZNF415 ZNF419 ZNF438 ZNF484 ZNF490 ZNF507 ZNF512 ZNF518B ZNF529 ZNF532 ZNF559-ZNF177 ZNF567 ZNF570 ZNF575 ZNF589 ZNF598 ZNF605 ZNF611 ZNF616 ZNF618 ZNF619 ZNF621 ZNF639 ZNF653 ZNF662 ZNF664 ZNF667 ZNF692 ZNF714 ZNF740 ZNF821 ZNF83 ZNF839 ZNF875 ZNF880 ZRANB2 ZSCAN26 ZSCAN32 ZSCAN9 ZUP1 ZWINT
